Gene lists read by software from the paper's tables and supplementary files (Rummagene). Names were converted to human gene symbols, whatever the organism studied; row order is not kept.

Genes (5): C5, C2, C3, C4A, C6
Column: 41598_2023_34306_MOESM1_ESM.docx-2-Unnamed_0
Caption: hierarchy diagram was drawn according to the criteria/sub-criteria and alternatives, as shown in Fig. **S1**  Supplementary Information

Paper: PMC10150684
